Paper: PMC8791982 (part 1 of 2)
Gene lists read by software from the paper's tables and supplementary files (Rummagene). Names were converted to human gene symbols, whatever the organism studied; row order is not kept.

Column: 41467_2022_27987_MOESM17_ESM.xlsx-Sheet1-Unnamed_1
Caption: along with SNVs in TP53, PIK3CA, and BRCA2 (Fig. 5c, d and Supplementary Data **15**)  Supplementary Data 15
Genes (62): ADGRA2 AKT3 APC ARFRP1 ARID2 ASXL1 AURKA BAP1 BRCA2 BRIP1 CCND1 CCND2 CCND3 CCNE1 CDK12 CDK6 CDKN2A CRKL CTNNB1 DDR2 DOT1L EGFR ERBB2 ESR1 EZH2 FANCD2 FGF19 FGF3 FGF4 FGFR1 GATA3 GNAS GRIN2A JAK1 KAT6A KIT KMT2D MCL1 MDM2 MDM4 MTOR MYC NBN NCOR1 NF1 NOTCH1 NTRK1 PALB2 PARP1 PIK3CA PRKAR1A PRKDC PTEN RAD51C RAF1 RB1 RUNX1T1 SPOP TP53 TRRAP TSC2 ZNF217

Column: 41467_2022_27987_MOESM17_ESM.xlsx-Sheet1-Unnamed_5
Caption: along with SNVs in TP53, PIK3CA, and BRCA2 (Fig. 5c, d and Supplementary Data **15**)  Supplementary Data 15
Genes (18): ADGRA2 APC BRCA2 CTNNB1 DDR2 EZH2 FGF19 MYC NF1 PARP1 PIK3CA PRKAR1A PRKDC RB1 RUNX1T1 TP53 TSC2 ZNF217

Column: 41467_2022_27987_MOESM16_ESM.xlsx-Sheet1-Unnamed_11
Caption: significantly altered in brain metastases (q-value < 0.10) (Fig. 5b and Supplementary Data 13, **14**)  Supplementary Data 14
Genes (13): APOB DROSHA EPHA3 FAT1 H3-5 IGF2 KIF1A MTAP PHOX2B PIK3R1 RET SAMHD1 SP140

Column: 41467_2022_27987_MOESM6_ESM.xlsx-Sheet1-Unnamed_1
Caption: Supplementary Data 4
Genes (1583): A4GALT AADAC AADACL2 AASS ABCA10 ABCA6 ABCA8 ABCA9 ABCB5 ABCC9 ABCD2 ABCG2 ABI3BP ABO ACAN ACAP1 ACKR3 ACKR4 ACRV1 ACSM1 ACSM6 ACVR1C ADA2 ADAM12 ADAM19 ADAM2 ADAM28 ADAM33 ADAMTS12 ADAMTS15 ADAMTS2 ADAMTS3 ADAMTS4 ADAMTS5 ADAMTS6 ADAMTS7 ADAMTS9 ADCY2 ADCY4 ADCY7 ADCYAP1R1 ADGRA2 ADGRD1 ADGRG2 ADGRG3 ADH1A ADH1B ADH1C ADH4 ADH6 ADIPOQ ADPRH ADRA2A AEBP1 AFF3 AGMO AGPAT4 AGR2 AGT AGTR1 AIF1 AIM2 AK4 AKAP6 AKT3 ALDH4A1 ALDOA ALDOC ALK ALPK2 AMELX AMPD1 ANGPTL2 ANKK1 ANKRD1 ANKRD20A1 ANKRD29 ANKRD33B ANKRD44 ANKRD53 ANKRD65 ANO1 ANO4 ANO5 ANPEP ANTXR1 ANXA10 ANXA8 ANXA8L1 AOAH AOC3 AOX1 APC2 APCDD1 APLP1 APOBEC3C APOBEC3F APOL1 APOL3 APOL4 AQP1 AQP4 AQP7 AREG ARHGAP22 ARHGAP25 ARHGAP28 ARHGAP31 ARHGAP6 ARHGAP9 ARHGEF15 ARHGEF25 ARK2C ARMH4 ARPP21 ARSI ART4 ASB2 ASPN ATCAY ATP1A2 ATP1B2 ATP2B2 ATP4A ATP6V0B ATP8B2 ATP8B4 AVPR1A AWAT1 AZIN2 B3GNT3 BACH2 BAMBI BANK1 BCL11A BCL2 BEND3 BGN BICC1 BIRC3 BIVM BLK BMAL2 BMERB1 BMP8A BMX BNC1 BNC2 BNIP3 BRINP3 BST1 BTBD19 BTG2 BTK BTNL8 C12orf75 C16orf89 C18orf32 C1GALT1C1L C1QL1 C1QTNF5 C1R C1S C22orf23 C2CD4A C3 C4BPA C5orf46 C5orf58 C6 C8orf88 CA10 CA3 CA9 CACHD1 CADM3 CALB2 CAMK2B CAMKV CAPN11 CAPN6 CAPS2 CARD11 CARMIL2 CASP14 CASQ1 CASQ2 CAV1 CAV2 CAVIN1 CAVIN3 CBFA2T3 CBX2 CCBE1 CCDC102A CCDC136 CCDC141 CCDC152 CCDC160 CCDC170 CCDC69 CCDC8 CCDC80 CCDC85A CCDC88A CCL11 CCL13 CCL14 CCL19 CCL21 CCL3 CCL4 CCM2L CCN1 CCN2 CCN4 CCN5 CCR4 CCR5 CCR7 CD109 CD19 CD1C CD2 CD200 CD200R1 CD209 CD22 CD244 CD247 CD274 CD28 CD34 CD36 CD3D CD3E CD3G CD40 CD40LG CD5 CD52 CD6 CD69 CD7 CD74 CD79A CD79B CD83 CD96 CDC25A CDH10 CDH11 CDH17 CDH18 CDH19 CDH2 CDK14 CDK15 CDKN1C CDO1 CDPF1 CELF3 CEP112 CEP85L CERKL CETP CFAP20DC CFAP58 CFAP69 CFC1 CFD CFHR1 CH25H CHD5 CHGB CHIC1 CHRDL1 CHRDL2 CHRNA4 CHRNA5 CHRNA6 CHST9 CHSY3 CIDEA CIDEC CIITA CILP CILP2 CIMAP1B CKMT1A CKMT1B CKS2 CLDN3 CLDN7 CLEC10A CLEC11A CLEC12A CLEC17A CLEC18B CLEC2B CLEC4A CLEC4C CLEC4F CLMP CLU CLVS2 CMTM7 CNDP1 CNIH3 CNN1 CNN2 CNTN3 CNTNAP4 COL10A1 COL12A1 COL14A1 COL15A1 COL16A1 COL17A1 COL1A1 COL1A2 COL25A1 COL27A1 COL3A1 COL4A6 COL5A1 COL5A2 COL5A3 COL6A1 COL6A2 COL6A3 COL6A6 COL8A2 COLEC12 COMMD3-BMI1 COMP COMTD1 COPZ2 CORO6 COX4I2 COXFA4L2 CPA3 CPB1 CPEB1 CPNE8 CPXM1 CPXM2 CPZ CR1 CR2 CRISP3 CRISPLD2 CRYAB CRYM CSAG1 CSF1 CSF2RA CSF2RB CSMD3 CSPG5 CST2 CT45A5 CTF1 CTLA4 CTNNA2 CTSG CTSK CTSV CUX2 CX3CR1 CXADR CXCL10 CXCL11 CXCL12 CXCL2 CXCL9 CYB561 CYGB CYP1B1 CYP27C1 CYP2A7 CYP4F11 CYP4F12 CYP7B1 CYS1 CYSRT1 CYTH4 CYTIP DACT1 DAPP1 DCC DCD DCHS1 DCHS2 DCLK1 DCN DDR2 DDX43 DDX60L DENND2B DENND5B DEPDC7 DERL3 DES DEUP1 DGAT2L6 DIO2 DIPK2B DKK1 DKK2 DLC1 DLGAP3 DLL1 DLL4 DMGDH DMKN DMRT2 DMTN DNASE1L3 DNER DNM1 DOCK10 DOCK2 DOCK8 DOK1 DOK2 DOK5 DPP4 DPT DPY19L2 DPYSL3 DPYSL5 DRC11 DSC3 DSE DSEL DSG3 DTX1 DYNC2H1 DZIP1L EBF1 EBF2 EBF3 EDA2R EFEMP2 EGFLAM EGLN3 EGR1 EHBP1L1 EHD2 EIF4EBP1 ELAPOR2 ELAVL3 ELMOD1 ELN ELOA2 EMB EMILIN1 EMILIN2 EMX2 ENAM ENKUR ENO1 ENPP6 ENTPD8 EOMES EPB41L2 EPHA7 EPN3 EPSTI1 ERG ERVV-2 ETNPPL ETS1 EVC EVC2 EYA4 F10 F13A1 F2RL2 FABP4 FABP7 FADS2 FAIM2 FAM135B FAM90A1 FAP FAS FAT4 FBLN2 FBLN5 FBLN7 FBN1 FBN2 FBN3 FBXO2 FCER1A FCGR2B FCMR FCN1 FCRL2 FCRL3 FCRL5 FCRL6 FER1L6 FFAR3 FGF10 FGF7 FGFR4 FGG FGL2 FHAD1 FHL1 FHL5 FHOD3 FIBIN FILIP1 FILIP1L FKBP1C FLG FLG2 FLRT2 FLT3 FLT3LG FLT4 FMN2 FMNL1 FMNL3 FMO1 FMO2 FMO3 FMO4 FNDC1 FOLR2 FOSB FOXD1 FOXD4 FOXJ1 FOXO1 FPR3 FRAS1 FREM1 FST FSTL1 FSTL5 FUOM FUT7 FXYD7 FYB1 FZD2 G0S2 G6PD GAB3 GABBR2 GABRA2 GABRA3 GABRB1 GABRG2 GABRP GAL3ST2 GALNT16 GAMT GAP43 GAPDH GAPT GAS1 GAS6 GAS7 GBP1 GCNT4 GCOM1 GDF1 GEM GFAP GFPT2 GFRA1 GGCT GIMAP2 GIMAP6 GIMAP7 GIPC2 GJA5 GJB2 GLB1L2 GLDN GLI1 GLI2 GLI3 GLIPR1L1 GLIS2 GLIS3 GLRA3 GLS2 GLT8D2 GMFG GMPR GNG11 GNG2 GOLGA8H GOLGA8J GOLGA8K GOLGA8R GPAT2 GPAT3 GPC6 GPD1 GPI GPM6A GPR132 GPR141 GPR152 GPR161 GPR17 GPR174 GPX7 GRAP2 GREM1 GRIK2 GRIP2 GRP GSTM1 GSTM5 GULP1 GXYLT2 GYPE GZMB GZMK H2AC13 H2AX HACD4 HAL HAND2 HAP1 HAPLN3 HAS2 HBA2 HBB HCK HCN2 HDC HEG1 HEPH HERC6 HGF HHATL HHEX HHIPL1 HIC1 HIVEP3 HLA-DMB HLA-DOB HLA-DQB1 HLA-DQB2 HLA-F HMCN1 HMCN2 HMGA1 HORMAD1 HOXA10 HOXA11 HOXA2 HOXA4 HOXA5 HOXA6 HOXA7 HOXA9 HOXB3 HOXB4 HOXB5 HOXB6 HOXD10 HOXD4 HOXD8 HOXD9 HPSE2 HRH1 HRNR HS3ST2 HS3ST3A1 HSD17B11 HSD17B14 HSD17B6 HSH2D HSPA12B HSPA1B HSPA6 HSPB6 HSPE1 HSPG2 HTR1F HTR3E HTRA1 HTRA3 HYCC1 ICAM1 ICAM2 ICOS ICOSLG IDO1 IFI16 IFNG IGDCC4 IGF1 IGFBP2 IGFBP4 IGFBP5 IGFN1 IGLL5 IGSF1 IGSF10 IGSF23 IHO1 IKZF1 IL10RA IL15RA IL16 IL18R1 IL18RAP IL1B IL21R IL23R IL24 IL27RA IL2RB IL2RG IL32 IL33 IL33R IL34 IL5 IL6 IL7 IL9R INHBA INPP4B INPP5D INS-IGF2 INSRR INSYN2A INSYN2B INTS6L IRF4 IRF8 IRS1 IRS4 IRX1 IRX4 ISM1 ITGA4 ITGA5 ITGA9 ITGB7 ITIH2 JAK3 JAKMIP2 JAM3 JAML JAZF1 JCAD JCHAIN JPH1 KANK4 KCNA3 KCNC2 KCNIP1 KCNJ10 KCNJ15 KCNJ5 KCNJ8 KCNK5 KCNQ1 KCNQ2 KCTD19 KDM4D KDM4E KIAA1549L KIF19 KIF1A KIF26B KIF5A KIF5C KIRREL1 KISS1R KIT KLHL29 KLHL3 KLK11 KLK4 KLK5 KLK7 KLRC2 KLRC3 KLRD1 KLRG2 KRT14 KRT16 KRT17 KRT5 KRT6B KRT80 KRT85 KRTAP5-1 KRTDAP KYNU L1TD1 L3MBTL3 LAMA1 LAMA4 LAMB1 LAMC2 LAMC3 LAMP3 LAMP5 LAPTM4B LARP6 LAX1 LAYN LCK LCP1 LCP2 LDB2 LDB3 LDLRAD2 LGALS2 LGALS9C LGI1 LGI2 LGR5 LHCGR LILRA1 LILRB1 LILRB2 LILRB5 LIMD2 LIMS2 LIMS3 LIMS4 LIPE LIPI LMCD1 LMOD1 LOX LOXHD1 LOXL1 LPAR1 LPL LRFN5 LRMDA LRP1 LRRC15 LRRK1 LSP1 LTB LUM LVRN LY9 LYVE1 LYZ MACROH2A2 MAF MAGED4 MAMDC2 MAMLD1 MAN1A1 MAP1B MAP2 MAP4K1 MAP7D3 MAPK4 MARVELD1 MAST1 MATK MATN3 MCIDAS MCTP1 MDFIC MDGA2 MEDAG MEGF10 MEGF6 MEIS2 MEOX2 MESP1 METTL21C MFAP2 MFAP4 MFAP5 MFSD2A MITF MLC1 MME MMP1 MMP11 MMP12 MMP13 MMP14 MMP16 MMP2 MMP20 MMP23B MMP3 MMRN2 MN1 MOB3B MOB4 MOBP MOG MPEG1 MRC1 MRC2 MROH8 MROH9 MRPL12 MRPL14 MS4A1 MS4A2 MS4A4E MSC MSRB3 MT1M MT3 MTMR8 MUC1 MUC12 MUC3A MUSK MX2 MXRA5 MYCT1 MYH1 MYH11 MYH13 MYH2 MYH3 MYH4 MYH8 MYL9 MYLK2 MYO1G MYO3A MYO7B MYRF MYT1L NAALAD2 NANOS1 NBL1 NCAM1 NCAN NCF1 NCR1 NDRG1 NDST4 NECTIN3 NEFL NEFM NEURL1 NEUROD1 NFATC1 NFATC2 NFKBIZ NHS NHSL2 NIBAN3 NID2 NINJ2 NIPAL4 NKG7 NKX2-2 NKX6-2 NLGN1 NLGN4Y NLRC3 NLRP1 NLRP14 NLRP3 NLRP7 NME1 NNMT NOX4 NPIPA2 NPR1 NPTXR NPY1R NPY5R NQO1 NR2E1 NR4A1 NR4A3 NRCAM NRG1 NRG2 NRG3 NRK NRN1L NRP1 NRROS NRXN1 NT5E NTF3 NTNG1 NTRK1 NUGGC NXN NXNL2 OCLN ODAD3 OGDHL OLFM4 OLFML1 OLFML2B OR10A5 OR13D1 OR13G1 OR14A2 OR1J1 OR2A1 OR2AG1 OR2AG2 OR2D3 OR2T29 OSR1 OTOA OTULINL OVCH1 OXT P2RX1 P2RY10 P2RY8 P4HA3 PABIR3 PABPC4L PADI2 PAFAH1B3 PAK3 PALLD PALM PALM2AKAP2 PAMR1 PAPLN PARP15 PATL2 PAX6 PAX8 PBK PBX4 PCDH10 PCDH11X PCDH18 PCDH7 PCDHB14 PCED1B PCK1 PCOLCE PCSK2 PCSK5 PDCD1LG2 PDE10A PDE1B PDE2A PDE4A PDE6C PDGFC PDGFRA PDGFRB PDGFRL PDPN PDZD4 PDZRN4 PEAK1 PFDN6 PFKFB4 PGA5 PGAP1 PGGHG PGM5 PHACTR3 PHLDA2 PHLDB1 PHYHD1 PI15 PI16 PID1 PIEZO2 PIK3C2G PIK3CG PIK3R6 PIM1 PITX1 PITX2 PKHD1L1 PKP1 PLA2G2A PLA2G2D PLAC8 PLAGL1 PLAT PLCG2 PLCL2 PLD5 PLEKHG4 PLEKHH2 PLEKHO1 PLEKHO2 PLET1 PLIN1 PLIN4 PLK3 PLN PLP1 PLPP4 PLS1 PLSCR4 PLXDC2 PLXNA4 PLXNC1 PMFBP1 PMP2 PODN POSTN POU2AF1 POU2F2 POU6F1 POU6F2 PPARG PPFIA3 PPP1R16B PPP1R1A PPP2R2B PRB1 PRB2 PRB4 PRCD PRDM1 PRDM5 PRDM6 PRDM8 PRICKLE1 PRKCB PRKCQ PRKG1 PRKG2 PRKN PROCR PRRG3 PRRX1 PRRX2 PRSS1 PRSS2 PRSS3 PRSS8 PSAT1 PSG6 PSG8 PTAFR PTGDR PTGER3 PTGFR PTGIR PTGS2 PTH2R PTHLH PTN PTPN14 PTPN22 PTPN7 PTPRC PTPRE PTPRH PTPRM PTPRN2 PTPRO PTPRT PTPRZ1 PYHIN1 PZP RAB3A RAB8B RAC2 RAD51AP2 RAG1 RAI2 RAMP2 RAMP3 RAP1GAP RARRES2 RASA4 RASGRF1 RASGRF2 RASSF9 RBFOX3 RBM20 RBMS3 RBP4 RBP5 RBP7 RCN3 RECK RFX4 RFX8 RGPD3 RGS13 RGS4 RGS7BP RGSL1 RHAG RHEX RHOBTB1 RHOXF2B RIMKLA RIPK3 RIPK4 RIPOR2 RNF122 RNF150 RNF212 ROPN1B ROR1 ROR2 RSAD2 RSPO3 RTP4 RUFY4 RUNX2 RUNX3 S100A14 S100B S100P S1PR4 SAA1 SAA2 SALL4 SAMD12 SAMHD1 SASH3 SCARF1 SCARF2 SCD SCG2 SCGB2A2 SCGB3A2 SCN1A SCN4A SCN4B SCN7A SCN9A SCRG1 SCTR SCUBE2 SDK1 SELP SEMA3A SEMA3D SEMA5A SEPTIN1 SEPTIN3 SERPINB9 SERPINF1 SERPING1 SFRP1 SFRP2 SFRP4 SGCD SGCG SGIP1 SH2B2 SH2B3 SH2D1A SH2D2A SH3D19 SH3GL2 SH3KBP1 SH3PXD2B SH3RF3 SHC2 SHE SHF SHOC1 SHOX2 SIGLEC6 SIGLEC8 SIRPB2 SIRPG SIT1 SIX2 SKAP1 SKOR2 SLAMF1 SLAMF6 SLAMF7 SLC12A1 SLC12A3 SLC16A7 SLC17A9 SLC18A2 SLC19A3 SLC1A2 SLC22A3 SLC23A1 SLC25A10 SLC25A18 SLC26A4 SLC2A1 SLC2A3 SLC30A10 SLC34A3 SLC35G6 SLC38A11 SLC38A3 SLC38A4 SLC49A3 SLC51B SLC5A4 SLC6A1 SLC6A17 SLC6A6 SLC7A11 SLC9A9 SLCO5A1 SLFN11 SLFN12L SLFN14 SLIT2 SLIT3 SLITRK5 SMAD7 SMIM29 SMIM3 SMO SNAI1 SNAI2 SNAP25 SNCAIP SNCB SNX20 SNX7 SOCS1 SOCS2 SOCS3 SOD3 SORCS2 SORCS3 SOX18 SP140 SPACA5 SPANXA1 SPANXB1 SPANXC SPATA31A1 SPATA31F1 SPEG SPHK1 SPIB SPIN2A SPINK9 SPMIP11 SPN SPOCK3 SPON1 SPON2 SPP1 SRPX SRPX2 SSC5D SSPN ST3GAL2 ST6GAL2 ST8SIA4 STAC STAP1 STEAP1 STK26 STK31 STK32A STMN4 STOML1 STON1-GTF2A1L STON2 STOX2 SUCNR1 SUGCT SULF1 SULF2 SULT1C4 SUSD3 SVEP1 SYCE1L SYN1 SYNE1 SYNE3 SYNPO2 SYT14 SYT16 SYT5 SYT8 TACR1 TAGAP TAL1 TAS2R43 TAS2R50 TASL TBC1D30 TBC1D3I TBX1 TBX21 TBX4 TBX5 TCEAL2 TCF4 TCIM TDRD6 TDRD9 TENM1 TENM3 TENM4 TESPA1 TEX22 TEX52 TFAP2E TFCP2L1 TFEC TGFB1I1 TGFBR3 THBD THBS1 THBS2 THBS4 THEMIS2 THSD1 TIGIT TIMM10B TIMP2 TIMP3 TIPE2 TLDC2 TLR10 TLR3 TMC8 TMED3 TMEM119 TMEM125 TMEM176A TMEM176B TMEM191B TMEM200A TMEM236 TMEM45B TMEM59L TMEM71 TMPRSS11A TMPRSS3 TMPRSS6 TMPRSS9 TMT1B TMTC1 TNC TNF TNFAIP2 TNFAIP3 TNFAIP6 TNFRSF10D TNFRSF11A TNFRSF13B TNFRSF14 TNFRSF18 TNFRSF1B TNFRSF9 TNFSF11 TNFSF12 TNFSF13B TNFSF4 TNIP3 TNMD TNNI2 TNNT3 TNS1 TNXB TOX TP53TG3D TP63 TP73 TPPP3 TPSAB1 TPSD1 TPST1 TPTE2 TRABD2A TRAF1 TRAF3IP3 TRANK1 TRAT1 TRHR TRIB3 TRIM22 TRIM73 TRIM9 TRPA1 TSBP1 TSHR TSHZ2 TSHZ3 TSPAN11 TSPAN18 TSPAN2 TSPAN33 TTBK1 TTC28 TUBB2B TUBB4A TUBB6 TWIST1 TWIST2 TXK UBASH3A UBQLN3 ULBP1 UNC13C UNC80 UPB1 UQCC3 USH1C USP17L4 USP17L5 USP51 USP6 UTY VAMP1 VANGL2 VCAM1 VCAN VEGFC VGF VGLL3 VIM VIPR2 VSIG4 VSIG8 VSIR VSTM2L VSTM4 WBP2NL WDR86 WEE2 WFDC1 WIPF1 WNT10A WNT10B WNT11 WNT2 WNT9A XDH XG XK XPNPEP2 XYLT1 YPEL4 ZAP70 ZBP1 ZC3H12D ZCCHC12 ZCCHC18 ZCCHC24 ZEB2 ZFHX4 ZFPM2 ZIC1 ZIC2 ZIK1 ZIM2 ZNF454 ZNF469 ZNF471 ZNF511-PRAP1 ZNF516 ZNF521 ZNF536 ZNF655 ZNF676 ZNF728 ZNF765 ZNF853 ZNF878 ZNF98 ZNF99

Column: 41467_2022_27987_MOESM5_ESM.xlsx-Sheet1-Unnamed_1
Caption: breast and brain metastatic RNA and DNA samples from a cohort of 45 and **3**  Supplementary Data 3
Genes (1378): AADAC AADACL2 ABCA1 ABCA10 ABCA6 ABCB5 ABCC9 ABI3 ABI3BP ACBD7 ACKR1 ACP7 ACSBG1 ACTA2 ACTG2 ACTN2 ACVR1C ACVRL1 ADAM12 ADAM19 ADAM22 ADAM33 ADAMTS12 ADAMTS15 ADAMTS16 ADAMTS2 ADAMTS20 ADAMTS5 ADAMTS6 ADAMTS9 ADAMTSL1 ADCY7 ADGRB3 ADGRD1 ADGRL4 ADH1A ADH1B ADH6 ADIPOQ ADIRF ADORA1 ADRA1B ADRA2A AEBP1 AFAP1L1 AGAP2 AGR3 AGT AGTR1 AIF1 AIF1L AJUBA AK4 AKAP6 ALDH1B1 ALDH1L1 ALDH1L2 ALDOC ALKAL2 ALPK2 AMELX AMIGO2 ANGPTL2 ANKRD30A ANLN ANO1 ANO3 ANO4 ANPEP ANTXR1 ANTXR2 AOC3 AP3B2 APBA2 APC2 APLP1 APOBEC3F APOBR AQP1 AQP4 AR ARHGAP22 ARHGAP25 ARHGAP28 ARHGAP9 ARHGDIG ARHGEF4 ARID5A ARL4C ARPP21 ARRDC3 ARRDC5 ARSI ART3 ASPHD1 ASPN ASS1 ATAD3C ATCAY ATP10B ATP13A5 ATP1A2 ATP1A3 ATP1B2 ATP2B2 ATP2B3 ATP4A ATP8B2 AVPR1A B3GAT1 B4GALNT1 BAALC BACC1 BACH2 BASP1 BCAN BCAS1 BCL11B BCL6B BDH1 BEST3 BEX1 BGN BICC1 BLK BMP1 BMP5 BMX BNC2 BOK BPIFB1 BRINP3 BRSK1 BSN BTBD19 BTBD8 BTK C10orf90 C11orf96 C12orf75 C16orf89 C1QL1 C1QTNF3 C1QTNF5 C1QTNF7 C1R C1S C3orf52 CA10 CACNA1A CACNA1B CACNA1I CACNA2D3 CACNG2 CACNG4 CACNG7 CADPS CALN1 CAMK2B CAMKV CARD16 CARD6 CARNS1 CASP1 CASP10 CASP14 CAV1 CAVIN1 CBLN2 CCBE1 CCDC141 CCDC33 CCDC38 CCDC69 CCDC8 CCDC80 CCL19 CCL21 CCL3L3 CCL4 CCL5 CCN1 CCN2 CCN4 CCN5 CCND2 CCNO CCR2 CCR4 CCR7 CCSAP CD109 CD177 CD1C CD1E CD2 CD200 CD209 CD247 CD248 CD27 CD28 CD300E CD34 CD36 CD3D CD3E CD3G CD40 CD48 CD52 CD53 CD6 CD69 CD74 CD79A CD80 CD8A CD93 CD96 CDCA8 CDH10 CDH11 CDH13 CDH18 CDH2 CDH20 CDH5 CDH7 CDK18 CDK5R1 CELF3 CELF4 CELF5 CES1 CFAP47 CFD CHD5 CHGB CHI3L1 CHRDL1 CHRNA3 CHRNA4 CHST11 CHSY3 CIDEA CIDEC CIITA CILP CILP2 CKMT1B CLCA4 CLDN1 CLEC10A CLEC11A CLEC12A CLEC14A CLEC1B CLEC2B CLEC2D CLIC2 CLIC5 CLIC6 CLMP CLNK CLU CLVS1 CMKLR1 CMTM3 CMTM7 CNDP1 CNIH3 CNN1 CNN2 CNTN2 CNTN4 CNTN6 CNTNAP4 COL10A1 COL11A1 COL12A1 COL14A1 COL15A1 COL16A1 COL17A1 COL1A1 COL1A2 COL24A1 COL3A1 COL4A6 COL5A1 COL5A2 COL5A3 COL6A1 COL6A2 COL6A3 COL6A6 COL8A2 COLEC12 COLGALT2 COMP COPZ2 CORO2B COXFA4L2 CP CPA3 CPEB2 CPLX2 CPNE8 CPT1C CPXM1 CPXM2 CR1 CRB1 CREB3L1 CRISPLD2 CRLF2 CRYAB CRYBB2 CSAG1 CSF2RB CSMD1 CSMD3 CTLA4 CTNNA2 CTNNA3 CTSG CTSK CXCL11 CXCL12 CXCL13 CXCL14 CXCL9 CXCR6 CYGB CYP11A1 CYP2S1 CYP4F11 CYP4F22 CYP4F3 CYP7B1 CYTH4 CYTIP DAB2 DACT1 DCBLD1 DCHS1 DCN DDR2 DERL3 DES DGKB DIPK2B DIRAS2 DISP3 DKK2 DLGAP3 DLL4 DMRT2 DNAJC6 DNASE1L3 DNER DOCK11 DOCK2 DOCK3 DOCK8 DOK2 DPF1 DPP10 DPP4 DPP6 DPPA4 DPT DPYSL3 DPYSL5 DSCAM DSG3 DTHD1 DTNA DUSP19 DYNC1I1 DZIP1L EBF1 EBF2 EBF3 EEF1A2 EFCAB10 EFEMP2 EGFLAM EGR1 EGR2 EHD2 ELAVL3 ELMOD1 EMB EMILIN1 EN1 ENAM ENPP6 ENTPD2 EOMES EPHA6 EPHA7 EPYC ERAP2 ERG ERMN ERN2 ESR1 ESYT3 ETNPPL ETS1 EVC EVC2 EXOC3L2 F13A1 F2R F2RL2 FABP4 FABP7 FADS2 FAM107A FAM124A FAM131B FAM171B FAM241B FAM78A FAM78B FAP FASLG FAT4 FBLN1 FBLN2 FBLN5 FBLN7 FBN1 FBN2 FBXL16 FBXO2 FCER1A FCGR2A FCGRT FCMR FCN1 FCRL1 FCRL2 FCRL3 FCRL5 FEZ1 FGD5 FGF10 FGF7 FHL3 FHOD3 FLG FLG2 FLI1 FLNA FLT3 FMN2 FMO1 FMO3 FMOD FNDC1 FOLR2 FOXD1 FOXD4L5 FOXG1 FOXO1 FPR3 FREM1 FREM2 FSD1 FST FSTL1 FSTL5 FXYD2 FZD1 FZD2 FZD8 G0S2 GAB3 GABBR2 GABRA1 GABRA2 GABRA3 GABRA4 GABRB1 GABRB3 GABRG2 GABRG3 GABRP GAGE1 GALNT14 GALNT5 GALNT9 GAP43 GAPT GAS1 GAS2 GAS6 GASK1B GBP5 GCNA GDA GDF1 GEM GFAP GFI1 GFOD1 GFPT2 GFRA1 GHR GIMAP1-GIMAP5 GIMAP6 GIMAP7 GIMAP8 GIPC2 GJA5 GJB2 GJB5 GJB6 GLB1L2 GLDN GLI1 GLI2 GLIPR2 GLIS2 GLT8D2 GNAO1 GNG3 GOLGA6D GOLGA8H GOLGA8M GPC5 GPC6 GPD1 GPNMB GPR132 GPR158 GPR17 GPR174 GPR176 GPR37 GPR68 GPRC5B GPX7 GRAP GRAP2 GRB7 GREM1 GRIA4 GRIK2 GRIN2A GRM3 GRM7 GRM8 GRP GTSF1 GULP1 GXYLT2 GYG2 GYPC GZMK H2AC25 H4C12 HAND2 HAPLN2 HAPLN3 HAS2 HBA1 HBA2 HBB HCN2 HDC HEG1 HEPACAM2 HHATL HHEX HIC1 HIF3A HLA-DMB HLA-DOA HLA-DPA1 HLA-DPB1 HLA-DQA1 HLA-DQA2 HLA-DQB2 HLA-DRA HLA-DRB1 HLA-DRB5 HLX HMCN1 HMCN2 HOXA1 HOXA10 HOXA2 HOXA5 HOXA9 HOXB2 HOXB3 HOXB4 HOXB8 HOXD10 HOXD4 HOXD8 HOXD9 HP HPD HRH3 HRNR HS3ST3A1 HSPA12B HSPB6 HSPG2 HTRA1 HTRA3 ICOS IGDCC4 IGF1 IGF2 IGFBP4 IGFL2 IGFN1 IGLL5 IGSF10 IGSF11 IGSF9B IHO1 IL10RA IL12RB1 IL15RA IL16 IL17RD IL18R1 IL1R1 IL1RAPL1 IL24 IL27RA IL2RB IL2RG IL31RA IL32 IL33 IL33R IL4R IL6 IL7R INHBA INHBB INPP4B INPP5D INSYN2B IQGAP2 IRAG2 IRF4 IRF8 IRS1 IRX1 IRX2 ISM1 ITGA11 ITGA4 ITGA9 ITGAE ITGBL1 ITIH2 ITK ITPRIP ITPRIPL2 JAKMIP3 JAML JCAD JCHAIN JPH3 KANK4 KBTBD12 KCNA1 KCNA3 KCNAB1 KCNB1 KCNC1 KCND3 KCNE4 KCNH7 KCNJ15 KCNJ2 KCNJ5 KCNJ8 KCNK9 KCNMB4 KCNQ2 KCNT1 KCTD12 KIAA0319 KIAA0408 KIF1A KIF26B KIF5A KIF5C KIT KLF2 KLF6 KLHL13 KLHL32 KLK4 KLK5 KLK6 KLRD1 KLRG1 KLRK1 KNDC1 KRT14 KRT17 KRT5 KRT6B KRT6C KRT85 LAG3 LAIR1 LAIR2 LAMA1 LAMA4 LAMC3 LATS2 LAX1 LBH LCK LCP1 LCP2 LGALS1 LGI1 LGI3 LHX2 LILRB1 LILRB2 LILRB4 LILRB5 LIMS2 LIN7A LINGO1 LMCD1 LMOD1 LOX LOXHD1 LOXL1 LOXL2 LRIG3 LRP1 LRP1B LRRC15 LRRC17 LRRC18 LRRC34 LRRC4B LRRC7 LRRTM3 LSP1 LTB LTC4S LUM LVRN LY9 LYZ MAB21L3 MAF MAG MAGEA12 MAGEA6 MAMLD1 MAN1A1 MAP1B MAP2 MAP4K1 MAP7D2 MAP7D3 MAPK10 MAPK4 MAPK8IP1 MARVELD1 MAST1 MBP MCF2L MCTP1 MCTP2 MDFIC MDGA2 MEDAG MEGF6 MEI1 MEOX2 MFAP2 MFAP4 MFAP5 MFGE8 MFSD2A MGAT3 MILR1 MITF MKRN3 MKX MLC1 MME MMP1 MMP10 MMP11 MMP12 MMP13 MMP14 MMP19 MMP2 MMP20 MMP3 MMRN2 MOBP MOG MPEG1 MRAP2 MRC1 MRC2 MS4A1 MS4A2 MS4A6A MSC MSMO1 MSRB3 MT-ATP6 MT-ATP8 MT-CO2 MT-ND4L MT-ND5 MT-ND6 MT3 MTCL3 MTNR1A MTUS2 MUC12 MUC21 MXRA5 MXRA8 MYBPC1 MYBPH MYH1 MYH11 MYH13 MYH2 MYH4 MYH8 MYL9 MYLK MYO1G MYO7B MYRF MYT1L MZB1 NACAD NBL1 NCAM1 NCAN NDRG4 NDST3 NECAB1 NECTIN4 NEFL NEFM NEGR1 NEK10 NFATC1 NFATC2 NHSL2 NID1 NID2 NKAIN2 NKD2 NKX2-2 NKX6-2 NLGN1 NME8 NMNAT2 NNMT NOD2 NOL4 NOX4 NPIPA8 NPIPB7 NPIPB9 NPR1 NPR3 NPY1R NR1H3 NR2E1 NR4A3 NRCAM NRG1 NRP1 NRP2 NRROS NRXN1 NRXN2 NRXN3 NSG2 NT5E NTNG1 NTRK3 NUGGC NUTM2B NXN NXPE1 NXPE4 NYAP1 OAF OGDHL OLFM3 OLFML1 OLFML2B ONECUT2 OR10A5 OR2H2 OR5P3 OR6A2 OR7A5 OR9A4 OTUD7A OVCH2 P2RX1 P2RX6 P2RY8 P3H3 P4HA3 PADI2 PALM2AKAP2 PAOX PAQR6 PARP15 PARVA PATE1 PAX6 PCDH10 PCDH15 PCDH18 PCDH7 PCK1 PCOLCE PCOLCE2 PDCD1LG2 PDE3A PDGFC PDGFD PDGFRA PDGFRB PDGFRL PDLIM1 PDLIM2 PDLIM3 PDLIM4 PDPN PDZD4 PDZRN3 PDZRN4 PEG3 PET117 PEX5L PFN2 PGAM2 PGBD5 PGM5 PHACTR3 PHYHIPL PIANP PIK3AP1 PIK3CG PIK3R6 PIM1 PIPOX PKDREJ PKMYT1 PKNOX2 PLA2G2D PLAC8 PLAGL1 PLAT PLAU PLCG2 PLEK PLEKHB1 PLEKHH2 PLEKHO1 PLIN1 PLIN4 PLP1 PLPP4 PLXDC2 PLXNC1 PMP2 PNKD PNPLA3 PNPLA4 PODN POGLUT2 POSTN POTEH POU2AF1 POU6F2 PPARG PPBP PPFIA4 PPP1R3B PPP2R2B PPP2R2C PRAME PRB1 PRB2 PRCD PRDM1 PRDM5 PRICKLE1 PRKCG PRKG1 PROCR PROM1 PROX1 PRRG3 PRRX1 PRSS23 PRSS3 PSAT1 PSTPIP1 PTCHD1 PTGDR PTGDS PTGER3 PTGFR PTGIS PTN PTPRC PTPRE PTPRH PTPRN2 PTPRR PTPRZ1 PZP RAB31 RAB3IL1 RAB6B RAC2 RAMP2 RAP1GAP RARRES2 RASA4 RASAL1 RASAL3 RASGRF1 RASSF8 RBFOX1 RBFOX3 RBMS3 RBP4 RCN3 RDH10 RECK REN RFLNB RFX4 RFX8 RGS16 RGS18 RGS6 RGS7BP RGS9 RHAG RHEX RHOXF2B RHPN2 RIMKLA RIMS2 RIMS3 RIPK3 RLN2 RNF112 RNF122 RNF125 RNF212 RNF217 ROR2 RPH3A RSPO1 RSPO3 RUBCNL RUNDC3A RUNX2 RUNX3 S100A1 S100A10 S100A4 S100B SALL4 SAMD3 SAMHD1 SCARA5 SCARF2 SCD5 SCG2 SCG3 SCG5 SCGB3A2 SCHIP1 SCN1A SCN2A SCN3A SCN4A SCN7A SCN9A SCUBE2 SDK2 SEC14L5 SEC23A SELE SELP SELPLG SEMA3A SEMA3D SEMA5A SEPTIN3 SEPTIN4 SERPINF1 SFRP1 SFRP2 SFRP4 SGCD SH2D1A SH3GL2 SH3GL3 SH3PXD2A SH3PXD2B SHANK1 SHISA2 SHOC1 SHOX2 SIGLEC6 SIGLEC8 SIM2 SIRPB2 SKAP1 SLAIN1 SLAMF1 SLAMF6 SLAMF7 SLAMF8 SLC12A3 SLC17A7 SLC18A2 SLC19A3 SLC1A2 SLC1A3 SLC1A6 SLC1A7 SLC22A3 SLC2A2 SLC2A3 SLC30A10 SLC38A11 SLC38A3 SLC40A1 SLC45A4 SLC4A4 SLC6A1 SLC6A15 SLC6A6 SLC7A11 SLC7A5 SLC8A2 SLCO1A2 SLCO1B1 SLFN12L SLIT2 SLIT3 SLITRK1 SLITRK2 SLITRK5 SMIM22 SMIM3 SNAI2 SNAP25 SNAP91 SNCB SNX9 SOCS3 SORCS3 SOX17 SOX2 SP140 SPARC SPHK1 SPN SPOCK3 SPON1 SPON2 SPP1 SPTA1 SPTBN2 SPX SRPX SRRM4 SSC5D ST18 ST3GAL2 ST6GAL2 ST8SIA3 ST8SIA4 ST8SIA5 STAT4 STK17B STK33 STMN1 STMN4 STON1-GTF2A1L STON2 STOX2 STRC STX11 STX1A STXBP5L SUCNR1 SUGCT SULF1 SULF2 SUSD4 SV2A SVEP1 SVIL SYN1 SYNE3 SYNPO SYP SYT1 SYT11 SYT12 SYT14 TAGAP TAGLN TAGLN3 TASL TBC1D3E TBC1D3G TBX1 TBX20 TBX5 TCEAL2 TCEAL6 TEK TENM3 TENM4 TESPA1 TF TGFB1I1 TGFB2 TGFBI TGFBR2 TGFBR3 THBD THBS1 THBS2 THBS4 THEMIS THSD1 THY1 TIE1 TIMP2 TIMP3 TLL1 TLR7 TMC8 TMCC2 TMEFF2 TMEM119 TMEM145 TMEM176A TMEM176B TMEM200A TMEM220 TMEM26 TMEM59L TMEM71 TMOD1 TMT1B TNC TNFAIP6 TNFRSF1B TNFRSF4 TNFRSF9 TNFSF12 TNFSF4 TNFSF8 TNN TNNT2 TNNT3 TNR TNS1 TP63 TPSAB1 TPSB2 TPSD1 TRAF1 TRAF3IP3 TRIM29 TRIM74 TRIM9 TRPA1 TRPM3 TRPV2 TSHZ2 TSHZ3 TSPAN18 TSPAN2 TSPAN32 TSPAN33 TTLL7 TUBB2B TUBB4A TULP2 TWIST1 TWIST2 UBASH3A UBD UBE2T UBQLN3 UCHL1 UGT2B15 UGT8 UMODL1 UNC13A UNC13C UNC5A UNC79 UNC80 USH1C VCAM1 VCAN VEGFC VGLL3 VIM VSNL1 VSTM2B VSTM4 VWA3A VWA3B VWA5B2 WDFY4 WDR81 WNT10A WNT2 WNT8B WNT9A WT1 WWC2 XK XPNPEP2 XYLT1 YBX2 ZAP70 ZCCHC12 ZDHHC11B ZFAND4 ZFHX4 ZFP57 ZIC1 ZIC2 ZIC3 ZIC4 ZIC5 ZNF208 ZNF385D ZNF469 ZNF521 ZNF536 ZNF683 ZNF69 ZNF831
